Gene lists read by software from the paper's tables and supplementary files (Rummagene). Names were converted to human gene symbols, whatever the organism studied; row order is not kept.

Genes (17): FER, NR3C1, PPP6R2, OSMR, PUM1, RASA1, ACSL1, MAGI2, EXT1, ZBTB7C, SMYD3, TANK, SORT1, SORCS1, PARP14, RAB10, STARD13
Column: mmc1.xlsx-ST_6-Unnamed_397
Caption: Multimedia component 1

Genes (17): PBRM1, ACTN1, RAB7A, TCF7L2, XKR4, BNC2, STARD13, ACVR1C, PRKD1, NAMPT, PPP6R3, RERE, NRIP1, PXDN, HPGDS, SOS1, IL6ST
Column: mmc1.xlsx-ST_6-Unnamed_398
Caption: Multimedia component 1

Genes (17): LEPR, NFE2L2, PARVA, ADAM12, PBX3, STK38L, RASSF8, XKR4, IL18R1, RAP1A, UBR5, RASA1, CUX1, PREX1, ZNF536, CALCRL, RHOBTB3
Column: mmc1.xlsx-ST_6-Unnamed_399
Caption: Multimedia component 1

Genes (17): KIT, BMP2K, PCM1, RAPGEF6, ACER3, NFKB1, ROR2, UVRAG, RNF115, PRIM2, TBCK, PCOLCE2, ADAMTS12, EGFR, CGNL1, RERE, RNF111
Column: mmc1.xlsx-ST_6-Unnamed_400
Caption: Multimedia component 1

Genes (17): ROCK2, NFKBIZ, RB1, RHOBTB3, TCF7L2, ST6GAL1, CHSY1, RPS6KA3, MAML3, PRKDC, HIF1A, ADIPOQ, YAP1, PDE3B, FER, BMP2K, PDE4B
Column: mmc1.xlsx-ST_6-Unnamed_401
Caption: Multimedia component 1

Genes (17): PDS5A, ADIPOR2, UBR2, HIVEP2, RTN4, MCTP2, RNF111, RBL1, CRIM1, ANK3, KIT, PSEN1, WWTR1, FER, PLIN1, OSMR, RRAS2
Column: mmc1.xlsx-ST_6-Unnamed_402
Caption: Multimedia component 1

Genes (16): SIK3, USP33, PAG1, PRKD1, HNRNPC, CADM1, PDS5B, HSPG2, ADRA1A, PTBP2, RCOR1, SLC1A3, IL18R1, ROCK2, PLIN5, MCTP2
Column: mmc1.xlsx-ST_6-Unnamed_403
Caption: Multimedia component 1

Genes (16): FRMD4A, STX3, SLC24A3, HNRNPU, KIT, SOD2, PELI1, IL6ST, SORT1, ROR2, AGBL4, RTN4, RIN3, PLXNA4, PTBP3, UVRAG
Column: mmc1.xlsx-ST_6-Unnamed_404
Caption: Multimedia component 1

Genes (16): SLC39A11, SLC24A3, PHACTR2, RNF13, STAT3, STXBP5, PPARG, LDB2, RPS6KA3, IL1R1, FRMD5, PTK2B, SOS1, YAP1, ANGPTL4, SLC16A7
Column: mmc1.xlsx-ST_6-Unnamed_405
Caption: Multimedia component 1

Genes (15): UBE2D3, SMYD3, RNF213, ANK3, PHACTR4, EGFR, PPP2R1B, LEPR, ITLN1, NRXN1, RRAS2, ANO6, SOX5, PTPN2, SLC1A3
Column: mmc1.xlsx-ST_6-Unnamed_406
Caption: Multimedia component 1

Genes (15): ROCK1, TCF7L2, NOSTRIN, WWC1, ARID5B, PPP2R5A, SIK3, STX3, PRKCA, SORT1, MAGI2, PHC3, GRIP1, CDH19, PUM2
Column: mmc1.xlsx-ST_6-Unnamed_407
Caption: Multimedia component 1

Genes (16): STXBP5, PHIP, SOS1, CHL1, BNC2, NAMPT, HIF1A, RAB10, PRICKLE2, ACER3, SOD2, ASPH, RNF115, RPS6KC1, UBR2, WWOX
Column: mmc1.xlsx-ST_6-Unnamed_408
Caption: Multimedia component 1

Genes (16): UBR3, SYTL3, PI4KA, CALCRL, BMP2K, CUX1, BCKDHB, SMG6, PRKAR2B, FIGN, NFE2L2, SOX5, IL1R1, RAB7A, STAT3, RREB1
Column: mmc1.xlsx-ST_6-Unnamed_409
Caption: Multimedia component 1

Genes (16): PIAS1, UBE2D3, BCL2, ST6GAL1, RAP1A, KCTD8, EGFR, RRM2, PSMA1, FER, FRMD5, CGNL1, UGP2, NFKB1, CUX1, TCF7L2
Column: mmc1.xlsx-ST_6-Unnamed_410
Caption: Multimedia component 1

Genes (16): RTN3, NFKBIZ, WWC1, CHSY1, BCL6, PIK3R5, EGFR, UBR2, IL1RAPL2, GRIP1, WWTR1, PTGER3, MAGI2, RAPGEF6, USP33, IL18R1
Column: mmc1.xlsx-ST_6-Unnamed_411
Caption: Multimedia component 1

Genes (15): BNIP3L, SAMHD1, XYLT1, WWOX, CRIM1, PTPRF, KIRREL3, RB1, HIF1A, PKN2, KIT, MARK3, GRIP1, PRKD1, UBR3
Column: mmc1.xlsx-ST_6-Unnamed_412
Caption: Multimedia component 1

Genes (15): SAMSN1, CAT, RBFOX1, NCAM2, HAS1, ECE1, YAP1, RBL1, NABP1, PTPRS, MAML3, UGP2, ZBTB7C, POLA1, HNRNPU
Column: mmc1.xlsx-ST_6-Unnamed_413
Caption: Multimedia component 1

Genes (15): SDCCAG8, ANK3, NRXN1, LSAMP, ROR2, USP33, SLC24A3, HIF1A, POLQ, EXT1, NAMPT, PUM1, ACTN1, RCOR1, COL4A1
Column: mmc1.xlsx-ST_6-Unnamed_414
Caption: Multimedia component 1

Genes (15): MAGI2, COL4A2, POU2F1, RPS6KA3, SMYD3, NFE2L2, GMDS, RIN3, ASTN2, CALCRL, NRXN3, HNRNPU, SETX, PXDN, XYLT1
Column: mmc1.xlsx-ST_6-Unnamed_415
Caption: Multimedia component 1

Genes (15): YAP1, IL6ST, MTHFD1L, CRLS1, PRKCA, CADM1, SGK3, RASA1, CHSY1, SLC39A8, IL1R1, NFKB1, RNF13, STX3, PPP3R1
Column: mmc1.xlsx-ST_6-Unnamed_416
Caption: Multimedia component 1

Genes (15): RNF213, ITLN1, ECE1, NFKBIZ, STXBP5, RHOBTB3, STARD13, PPP6R2, DAAM1, SGMS1, NFE2L2, LEPR, ANK3, SOD2, CDH19
Column: mmc1.xlsx-ST_6-Unnamed_417
Caption: Multimedia component 1

Genes (15): XKR4, DHRS3, PPP6R3, RNF111, SH2B3, IL6ST, STAT3, OSMR, KCNT2, MCU, ASTN2, ROCK1, NFKBIZ, CUX1, CHL1
Column: mmc1.xlsx-ST_6-Unnamed_418
Caption: Multimedia component 1

Genes (15): LDB2, IL1RAPL2, RPS6KC1, SIPA1L3, ESR1, BMP2K, ROCK2, PREX1, PHACTR1, MAGI2, UBE2D3, NOSTRIN, CADM1, PRKD1, EGFR
Column: mmc1.xlsx-ST_6-Unnamed_419
Caption: Multimedia component 1

Genes (15): WWC1, SKAP2, PRKD1, CHL1, PIK3C2A, PRIM2, FER, GRIP1, RTN4, RREB1, LEPR, NFE2L2, RASSF8, EYA2, KIRREL3
Column: mmc1.xlsx-ST_6-Unnamed_420
Caption: Multimedia component 1

Genes (15): ROR2, RNF115, MCU, FABP4, NCAM2, WWOX, HIF1A, PRKDC, SHPRH, NFKB1, IL1RAPL2, RRM2, RBFOX1, KIT, SLA
Column: mmc1.xlsx-ST_6-Unnamed_421
Caption: Multimedia component 1

Genes (15): RTN3, WWTR1, SIK2, SLC11A1, FAM13A, SMYD3, PSEN1, HNRNPC, ROR2, NRXN1, PHACTR1, RPS6KA3, MYRIP, KIRREL3, ZBTB7C
Column: mmc1.xlsx-ST_6-Unnamed_422
Caption: Multimedia component 1

Genes (14): ACTN1, SAMHD1, NCAM2, SMC4, RPS6KA3, PIK3C2A, RRAS2, STX3, NRXN3, HNRNPU, PRG4, FERMT2, PTBP2, SLC1A3
Column: mmc1.xlsx-ST_6-Unnamed_423
Caption: Multimedia component 1

Genes (14): ST6GAL1, IL1R1, PRKCA, SIK3, CRIM1, SMC5, FOXO1, SAT1, SORT1, NRXN1, PTBP3, PRKD1, STXBP5, SAMSN1
Column: mmc1.xlsx-ST_6-Unnamed_424
Caption: Multimedia component 1

Genes (13): CUX1, SDCCAG8, ITLN1, WWTR1, ECE1, PTK2B, RBFOX1, SOD2, GABRE, STARD13, SOS1, SMG1, NRXN3
Column: mmc1.xlsx-ST_6-Unnamed_425
Caption: Multimedia component 1

Genes (12): EGFR, SOX5, PTPN2, MAGI2, PRKCA, ROR2, STAT3, XKR4, IL6ST, SND1, GHR, SETX
Column: mmc1.xlsx-ST_6-Unnamed_426
Caption: Multimedia component 1

Genes (13): NAMPT, ZNF536, RRAS2, LDB2, SNX13, SGK3, WWOX, STK38L, PUM2, GRIP1, GTF2I, UBE2D3, STARD13
Column: mmc1.xlsx-ST_6-Unnamed_427
Caption: Multimedia component 1

Genes (13): NFE2L2, SLC39A8, ACTN1, HAS1, WWC1, SGMS1, SNX6, ACER3, RAB10, ZNF536, TANK, HERC4, LEPR
Column: mmc1.xlsx-ST_6-Unnamed_428
Caption: Multimedia component 1

Genes (13): HIF1A, RAB7A, NFKB1, ADAMTSL1, NOSTRIN, SOS2, WWOX, TBCK, BMP2K, ACER3, SH2B3, SOD2, IGF1
Column: mmc1.xlsx-ST_6-Unnamed_429
Caption: Multimedia component 1

Genes (12): BMP2K, FER, STAT3, SIPA1L3, HNRNPC, IQSEC1, TCF7L2, NFKBIZ, CALCRL, PIK3C2A, RAP1A, SP3
Column: mmc1.xlsx-ST_6-Unnamed_430
Caption: Multimedia component 1

Genes (12): IRS2, OSMR, IL18R1, HNRNPU, SPPL3, RAPGEF6, SKAP2, CPA3, UBE2D3, SMG6, CDH11, UBR2
Column: mmc1.xlsx-ST_6-Unnamed_431
Caption: Multimedia component 1

Genes (13): WWTR1, SPTLC2, ITSN1, KIT, WWC1, SLA, CHSY1, UBR5, RB1, PRKD1, ITLN1, HPGDS, CGNL1
Column: mmc1.xlsx-ST_6-Unnamed_432
Caption: Multimedia component 1

Genes (12): ROR2, SRGAP2, SLC11A1, IL18R1, USP25, CHSY1, KCTD8, ACTN1, KCNIP2, SLC24A3, CRIM1, RBL1
Column: mmc1.xlsx-ST_6-Unnamed_433
Caption: Multimedia component 1

Genes (12): LGR4, ECE1, SMYD3, CALCRL, RCOR1, KIT, SMC4, RPS6KA3, CRIM1, MAGI2, SRPK2, USP33
Column: mmc1.xlsx-ST_6-Unnamed_434
Caption: Multimedia component 1

Genes (12): CGNL1, EMCN, UVRAG, ECE1, RRAS2, RIN3, MARK3, SRSF4, SLC24A3, LIMS1, SMC5, STX3
Column: mmc1.xlsx-ST_6-Unnamed_435
Caption: Multimedia component 1

Genes (10): RNF13, EXT1, SIK3, SMG1, LNPEP, NFE2L2, SSH2, VKORC1L1, STX3, BNC2
Column: mmc1.xlsx-ST_6-Unnamed_436
Caption: Multimedia component 1

Genes (11): GMDS, STIM1, HSPG2, SND1, SOD2, LONP2, BNC2, RNF213, CUX1, PHACTR1, YAP1
Column: mmc1.xlsx-ST_6-Unnamed_437
Caption: Multimedia component 1

Genes (11): IL6ST, STRN3, PRKD1, LPL, SNX13, ROCK1, ANK3, EGFR, LDB2, STAT3, CUX1
Column: mmc1.xlsx-ST_6-Unnamed_438
Caption: Multimedia component 1

Genes (11): MAOA, LEPR, UBE2D3, STX7, RASSF8, RPS6KC1, SNX6, EGFR, CHL1, GRIP1, LDB2
Column: mmc1.xlsx-ST_6-Unnamed_439
Caption: Multimedia component 1

Genes (11): WWC1, HIF1A, MCU, STX8, SOS2, IL1RAPL2, LEPR, MAPK10, RREB1, ROR2, GRIP1
Column: mmc1.xlsx-ST_6-Unnamed_440
Caption: Multimedia component 1

Genes (11): MDFIC, RRM2, SP3, HIF1A, RPS6KA3, HNRNPC, MYRIP, MCU, WWOX, SUZ12, NRXN1
Column: mmc1.xlsx-ST_6-Unnamed_441
Caption: Multimedia component 1

Genes (11): RTN3, NOSTRIN, PIK3C2A, HNRNPC, NRXN3, SPG11, SIK3, HNRNPU, TAB2, MID1, ZBTB7C
Column: mmc1.xlsx-ST_6-Unnamed_442
Caption: Multimedia component 1

Genes (11): ST6GAL1, LSAMP, TACC3, SAMHD1, PIK3C2A, MLXIPL, HNRNPU, SLC39A8, ACTN1, SPPL3, PRKCA
Column: mmc1.xlsx-ST_6-Unnamed_443
Caption: Multimedia component 1

Genes (12): WWTR1, SORCS1, SAMSN1, TAF15, SPTLC2, MNAT1, IL1R1, CALCRL, SMG6, MAGI2, SOD2, RNF115
Column: mmc1.xlsx-ST_6-Unnamed_444
Caption: Multimedia component 1

Genes (10): TAOK1, MTHFD1L, SBF2, MTDH, STARD13, LSAMP, CHSY1, WWTR1, SRGAP2, UBE2D3
Column: mmc1.xlsx-ST_6-Unnamed_445
Caption: Multimedia component 1

Genes (9): TAOK3, SRPK2, NFE2L2, MTMR3, ACTN1, ZNF536, ECE1, MAGI2, SDCCAG8
Column: mmc1.xlsx-ST_6-Unnamed_446
Caption: Multimedia component 1

Genes (9): MYCBP2, SETX, NFKB1, IL6ST, ADAMTSL1, SRSF4, BMP2K, TBC1D5, MTHFD1L
Column: mmc1.xlsx-ST_6-Unnamed_447
Caption: Multimedia component 1

Genes (9): TBL1XR1, CDH11, SGK3, SSH2, NCOR1, NAMPT, LDB2, NFKBIZ, FER
Column: mmc1.xlsx-ST_6-Unnamed_448
Caption: Multimedia component 1

Genes (9): LEPR, HPGDS, STAB1, NR3C1, PHACTR1, NFE2L2, CGNL1, TCF12, SGMS1
Column: mmc1.xlsx-ST_6-Unnamed_449
Caption: Multimedia component 1

Genes (9): STIM1, NRIP1, PRKD1, CRIM1, IL18R1, MCU, SH2B3, UBAC2, NFKB1
Column: mmc1.xlsx-ST_6-Unnamed_450
Caption: Multimedia component 1

Genes (9): STRN3, MYRIP, KIT, SH3PXD2B, RBFOX1, ECE1, PARVA, NFKBIZ, UBE2K
Column: mmc1.xlsx-ST_6-Unnamed_451
Caption: Multimedia component 1

Genes (9): USP15, PIK3C2A, PCOLCE2, ROR2, MAML3, EPB41L4A, PHACTR1, SIPA1L3, STX7
Column: mmc1.xlsx-ST_6-Unnamed_452
Caption: Multimedia component 1

Genes (9): RPS6KA3, ST6GAL1, MCTP2, STX8, EXT1, PDE3B, USP9X, SKAP2, PRKD1
Column: mmc1.xlsx-ST_6-Unnamed_453
Caption: Multimedia component 1

Genes (9): RRAS2, WWTR1, PAG1, RBFOX1, SUZ12, VMP1, PLIN1, SLA, HMCN1
Column: mmc1.xlsx-ST_6-Unnamed_454
Caption: Multimedia component 1

Genes (8): SAT1, VPS13C, SLC11A1, TAB2, PLIN5, PARP4, ROR2, MCU
Column: mmc1.xlsx-ST_6-Unnamed_455
Caption: Multimedia component 1

Genes (8): SOD2, SMYD3, VSIG4, PLXNA4, TACC3, NOSTRIN, SMC4, RPS6KA3
Column: mmc1.xlsx-ST_6-Unnamed_456
Caption: Multimedia component 1

Genes (8): EGFR, TAF15, WAC, STAT3, RRAS2, PPARG, PIK3C2A, SMC5
Column: mmc1.xlsx-ST_6-Unnamed_457
Caption: Multimedia component 1

Genes (8): TAOK1, SMG6, GFPT2, SAT1, WWC1, PPP2R1B, XPO1, SMG1
Column: mmc1.xlsx-ST_6-Unnamed_458
Caption: Multimedia component 1

Genes (8): WWOX, XRCC5, SLC39A8, SND1, TAOK3, GRIP1, WWTR1, PPP2R5A
Column: mmc1.xlsx-ST_6-Unnamed_459
Caption: Multimedia component 1

Genes (7): SNX13, XRN1, HAS1, PRICKLE2, TBC1D5, ZBTB7C, SOD2
Column: mmc1.xlsx-ST_6-Unnamed_460
Caption: Multimedia component 1

Genes (7): ZEB2, ACTN1, STAT3, HIF1A, PRKAR2B, TBL1XR1, SNX6
Column: mmc1.xlsx-ST_6-Unnamed_461
Caption: Multimedia component 1

Genes (7): HNRNPU, ADAMTSL1, SOS2, ZFAND6, TCF12, PSMA1, WWC1
Column: mmc1.xlsx-ST_6-Unnamed_462
Caption: Multimedia component 1

Genes (7): WWOX, SP3, IL1R1, PTGER3, UBAC2, ZFP36L1, CALCRL
Column: mmc1.xlsx-ST_6-Unnamed_463
Caption: Multimedia component 1

Genes (7): ZNF148, SPG11, KCTD8, UBE2K, CDH11, PTPRF, ACTN1
Column: mmc1.xlsx-ST_6-Unnamed_464
Caption: Multimedia component 1

Genes (7): CHSY1, ADAMTSL1, USP15, PTPRS, ZNF207, SPPL3, MAGI2
Column: mmc1.xlsx-ST_6-Unnamed_465
Caption: Multimedia component 1

Genes (7): USP9X, PUM1, ZNF292, CRIM1, SPTLC2, CALCRL, MARK3
Column: mmc1.xlsx-ST_6-Unnamed_466
Caption: Multimedia component 1

Genes (7): PXDN, NABP1, CDH11, ZNF33A, VMP1, ECE1, SRGAP2
Column: mmc1.xlsx-ST_6-Unnamed_467
Caption: Multimedia component 1

Genes (7): RASA1, VPS13C, EMCN, ZNF407, SRPK2, CHSY1, NAMPT
Column: mmc1.xlsx-ST_6-Unnamed_468
Caption: Multimedia component 1

Genes (7): VSIG4, EXT1, ZNF609, CRIM1, RHOBTB3, NFE2L2, SRSF4
Column: mmc1.xlsx-ST_6-Unnamed_469
Caption: Multimedia component 1

Genes (7): ECE1, WAC, NFKB1, HSPG2, RNF111, SSH2, ZNF644
Column: mmc1.xlsx-ST_6-Unnamed_470
Caption: Multimedia component 1

Genes (7): STAB1, XPO1, NFKBIZ, ROCK2, ZNF710, IL6ST, EMCN
Column: mmc1.xlsx-ST_6-Unnamed_471
Caption: Multimedia component 1

Genes (7): XRCC5, OSMR, STIM1, LDB2, BCAS3, RTN4, EXT1
Column: mmc1.xlsx-ST_6-Unnamed_472
Caption: Multimedia component 1

Genes (7): HMCN1, HIP1, XRN1, SHPRH, LEPR, STRN3, PRKD1
Column: mmc1.xlsx-ST_6-Unnamed_473
Caption: Multimedia component 1

Genes (7): HSPG2, ZEB2, MCU, SIK2, PPP1R12A, RASSF8, STX7
Column: mmc1.xlsx-ST_6-Unnamed_474
Caption: Multimedia component 1

Genes (7): PIK3C2A, SLC1A3, ZFAND6, IL6ST, RCAN2, ROR2, STX8
Column: mmc1.xlsx-ST_6-Unnamed_475
Caption: Multimedia component 1

Genes (7): RGS6, ZFP36L1, LDB2, SUZ12, SORT1, ST6GAL1, RPS6KA3
Column: mmc1.xlsx-ST_6-Unnamed_476
Caption: Multimedia component 1

Genes (7): TAB2, SLIT3, LEPR, ZNF148, RRAS2, WWTR1, SOS1
Column: mmc1.xlsx-ST_6-Unnamed_477
Caption: Multimedia component 1

Genes (6): ZFHX3, SOX5, TACC3, PIK3C2A, SIK3, ZNF207
Column: mmc1.xlsx-ST_6-Unnamed_478
Caption: Multimedia component 1

Genes (6): TAF15, STK38L, ZNF292, WWTR1, SOD2, ABHD5
Column: mmc1.xlsx-ST_6-Unnamed_479
Caption: Multimedia component 1

Genes (5): TANK, ACACB, STAT3, TAOK1, ZNF33A
Column: mmc1.xlsx-ST_6-Unnamed_480
Caption: Multimedia component 1

Genes (5): TAOK3, ACO1, ZNF407, TBCK, UBE2D3
Column: mmc1.xlsx-ST_6-Unnamed_481
Caption: Multimedia component 1

Genes (5): WWC1, TCF7L2, ACSL1, ZNF609, TBC1D5
Column: mmc1.xlsx-ST_6-Unnamed_482
Caption: Multimedia component 1

Genes (5): ZNF644, WWOX, UBR2, ACVR1C, TBL1XR1
Column: mmc1.xlsx-ST_6-Unnamed_483
Caption: Multimedia component 1

Genes (5): CALCRL, ZNF710, ADAM12, TCF12, UBR5
Column: mmc1.xlsx-ST_6-Unnamed_484
Caption: Multimedia component 1

Genes (5): TTC7A, CGNL1, BCAS3, ADAMTS12, USP25
Column: mmc1.xlsx-ST_6-Unnamed_485
Caption: Multimedia component 1

Genes (5): CHSY1, ADIPOQ, UBAC2, USP33, HIP1
Column: mmc1.xlsx-ST_6-Unnamed_486
Caption: Multimedia component 1

Genes (5): UVRAG, CRIM1, ADIPOR2, UBE2K, PPP1R12A
Column: mmc1.xlsx-ST_6-Unnamed_487
Caption: Multimedia component 1

Genes (5): USP15, ECE1, VKORC1L1, RCAN2, ADRA1A
Column: mmc1.xlsx-ST_6-Unnamed_488
Caption: Multimedia component 1

Genes (5): RGS6, USP3, AGBL4, YAP1, EXT1
Column: mmc1.xlsx-ST_6-Unnamed_489
Caption: Multimedia component 1

Genes (5): ANK3, ANGPTL4, GMDS, USP9X, SLIT3
Column: mmc1.xlsx-ST_6-Unnamed_490
Caption: Multimedia component 1

Genes (5): TBC1D1, VMP1, ANO6, IL6ST, CADM1
Column: mmc1.xlsx-ST_6-Unnamed_491
Caption: Multimedia component 1

Genes (5): ARID5B, CHL1, LEPR, VPS13C, ZFHX3
Column: mmc1.xlsx-ST_6-Unnamed_492
Caption: Multimedia component 1

Genes (5): MCU, ARIH1, ABHD5, VSIG4, IL1RAPL2
Column: mmc1.xlsx-ST_6-Unnamed_493
Caption: Multimedia component 1

Genes (5): WAC, NRXN1, NOSTRIN, ACACB, ASPH
Column: mmc1.xlsx-ST_6-Unnamed_494
Caption: Multimedia component 1

Genes (5): PIK3C2A, XPO1, ACO1, ATF7, NRXN3
Column: mmc1.xlsx-ST_6-Unnamed_495
Caption: Multimedia component 1

Genes (5): RNF115, ACSL1, ATP9A, PRKCA, XRCC5
Column: mmc1.xlsx-ST_6-Unnamed_496
Caption: Multimedia component 1

Genes (5): ACVR1C, WWTR1, SORCS1, ATXN2, XRN1
Column: mmc1.xlsx-ST_6-Unnamed_497
Caption: Multimedia component 1

Genes (147): KIT, ACACA, FGF12, SCN5A, MAN1A2, GSN, LDB3, PDLIM5, FLT1, ROCK2, MYOZ2, MYRIP, ACACB, MAN1A1, EYA2, ITSN1, PTGER3, HADHB, CLASP1, GHR, MYL3, COG5, PDE3A, LRRTM3, RTN3, ANK2, MLXIPL, LAMB1, GBF1, ACYP2, WWC1, PPARG, ROR2, OBSCN, MYH7, ACTN2, EYA4, SGCG, COL4A1, DYNC1I1, LAMC1, ESRRG, LPL, DCN, ACO2, EBF1, ASPH, BCKDHB, FBN1, RTN4, PSMA1, RBPJ, CASQ2, PPP1R12B, ADAMTS12, PPM1K, NRXN3, PRKAA2, MECOM, ADIPOQ, CHSY1, ADRA1A, NEGR1, FBXW7, ENG, F8, MYO5A, TTN, VWF, PTPRF, SGCD, UBE2H, PIK3R3, PTPRB, LAMA4, ACSS2, IL1R1, DLG2, ZNF638, DMD, PTPRC, COL6A3, ANO6, CUX1, SLC25A12, HDAC9, APP, DES, KIF21A, PIP4K2A, KTN1, COL4A2, ERBB4, FER, MYH11, HIF1A, CHRM2, IRS2, NRXN1, STAT3, LSAMP, OGDH, VCL, IL18R1, APBB1IP, MYOM2, PIP5K1B, NCAM1, LEPR, PPP1R12A, LMO7, MYH6, SORBS1, ANK3, ADAMTSL1, PNPLA2, EPS8, CHCHD3, PCCA, SCN7A, PPARGC1A, CDH2, RYR2, GBE1, CAMK2D, IGF1, PRKAR2B, PDE3B, RAPGEF1, PLIN1, ADIPOR2, PSME4, PIK3R1, QKI, MAPK10, GYG2, FHL2, FOXO1, MARK3, MYBPC3, PLIN5, CDH11, F13A1, NRIP1, NLGN1, OSBPL1A, PIK3C2A
Column: mmc1.xlsx-ST_7-Unnamed_0
Caption: Multimedia component 1

Genes (58): GHR, ROR2, ROCK2, RBPJ, PTGER3, PTPRC, IL1R1, CHRM2, HDAC9, HIF1A, PIK3R1, KTN1, MYO5A, CAMK2D, FER, FHL2, PIK3R3, IGF1, MARK3, ACACA, ANK2, OBSCN, IRS2, APP, PIK3C2A, LEPR, MECOM, FLT1, SGCD, KIT, FBN1, GSN, PSMA1, PPARGC1A, CUX1, ITSN1, LAMC1, ADRA1A, PTPRB, PIP4K2A, PRKAR2B, ACACB, PTPRF, TTN, PPARG, FOXO1, VWF, FBXW7, CDH2, LAMB1, SORBS1, ERBB4, F8, SGCG, DMD, MAPK10, ANK3, PRKAA2
Column: mmc1.xlsx-ST_8-Unnamed_0; mmc1.xlsx-ST_9-Unnamed_0; mmc1.xlsx-ST_10-Unnamed_14
Caption: Multimedia component 1

Genes (1027): SLC38A11, NOX4, EBF2, LRRTM4, DOCK10, CPEB4, RPL15, HPSE2, ST8SIA1, PDZD2, TENM4, RPL32, SAMSN1, RPS11, RGS2, MYL7, ALOX5, SAT1, PDK4, CCN1, RPS15, PTPRB, RUNX1, CRIM1, KIF13B, ESRRG, PRKCA, ACVR1C, MECOM, CAMK1D, ARHGAP26, ITSN1, LTB, ST6GALNAC3, SMAD1, RPL24, NALF1, KLF6, HLA-DPB1, SLC18A2, FTL, LMO7, RPS7, KCTD8, PLOD2, NEXN, ATP9A, RPL38, STAT4, IGLL5, ATP8B4, ANXA8, STOX2, COL4A4, BACH2, KYNU, PSD3, PDGFRB, HLA-DRA, CDIN1, MXRA8, ROR2, NTRK3, BCL2A1, PTPRG, CD3E, IFI27, TMEM71, HSPA8, STOM, SLC39A8, RPL21, GPR155, RPL11, MGST1, SERPINF1, PI16, NTN1, RPLP0, CPM, RPL10, ACTN2, MAML3, EXT1, TWIST2, C7, BMPER, CIDEC, MT-ND3, LRMDA, VAV3, NRXN3, IRF7, ABCB1, PLCXD3, CKMT2, B2M, S100A10, CORIN, HLA-DPA1, CTSB, KIAA1671, NLGN4X, ESAM, PMP22, NEGR1, ANXA8L1, CUX1, RPL17, CDH11, HLA-DQB1, CYTIP, SERPING1, CNTNAP3B, EZR, ABCA6, VWA5A, FGF12, RPL39, DPT, SEMA3A, PFN1, CXCR4, BICC1, PTPRF, CD36, DCLK1, ANXA1, FAM107B, LAMA4, LHFPL6, RABGAP1L, DOCK5, BTG1, PLCL1, SLC7A2, FYN, CAV1, PKP2, H3-3B, COL4A1, GNG11, NAIP, FHL2, COL1A1, RPL27, CXCL3, HIGD1B, BGN, RPS21, IFITM3, CADM2, SEMA3D, SLC35F1, COLEC12, CCL3, HTRA3, IFITM1, ANXA3, SGMS2, RPL34, TM4SF1, CD96, FCGR2A, PCDH9, TACC1, PDE1C, DPF3, APOE, LDB2, PDE4D, RPS3A, GPM6A, EMP1, RBFOX1, COL4A2, ACSL4, COL12A1, PTPRQ, GNAQ, KCNT2, SNTG2, HLA-DRB1, TC2N, SPARC, DTNA, RPL35A, PPP1R12B, LMOD1, NKG7, RPS5, RGS6, TPSAB1, CPA3, ITM2B, SLC39A11, SMOC1, RPL10A, TBC1D4, HLA-A, MTUS2, EIF1, ELMOD3, MT-ATP6, PDE3A, SAMHD1, ARHGAP24, NRP2, TJP2, PTPRS, SCN9A, RPL37A, ADAMTS3, DLC1, PECAM1, PRELP, ZNF521, RPL22, NTNG1, MLXIPL, EFEMP1, PCK1, RPL7, HDC, DOCK9, SLCO2A1, LDLRAD3, SRGAP2B, PRKCH, SLC8A1, PDE4DIP, MT-ATP8, CXCL2, MGP, MYPN, FBN1, NAMPT, AGBL4, GALNT18, CCDC141, DIP2C, UBA52, RPS25, OPCML, KCNMA1, FOXO1, RPL12, LYVE1, NTM, FLRT2, MPP3, PDE3B, EYA4, MTHFD1L, PARP4, ACER3, COL1A2, RPS12, ENG, PTPRC, GLCCI1, ITGA8, MYO1B, BCL2, NPR3, PPP2R1B, TMEM178B, UBE2E2, JCHAIN, ZFP36L2, RPL4, MYO18B, ACO1, LDLRAD4, HSPA12A, KIRREL3, BTNL9, SLC19A3, EMCN, TPSB2, PPP1R9A, PROX1, EGFLAM, SRGAP2, BANK1, NFASC, ACACA, CD69, TENM3, TPRG1, ERBB4, NEDD4L, RPS6, FRMD5, SLIT2, FAT1, PPIA, BMP6, AGT, SLC8A3, DAPK1, ZNF331, RAMP3, FRAS1, NWD2, PRKG1, GSN, CHN2, LARGE1, SCN7A, UTRN, STK4, SMYD1, CD79A, RGS5, MYH7B, TBX1, GUCY1A1, IGFBP7, ADIPOQ, LVRN, POSTN, TACC2, PTPRCAP, KCNAB1, CLIC4, COL6A2, MAGI2, MS4A6A, GMDS, C3, FILIP1, LDB3, PFDN5, YPEL5, RPS13, ITK, CADM1, CALD1, PTPRZ1, CCL4, S100A6, CYYR1, TMEM132C, FIGN, DDIT4, ATP2A2, ZSWIM6, GLIS3, RPL27A, MT-ND2, PPFIBP1, UAP1, MSR1, GRK3, BTG2, RPL7A, RPL13, DPP6, MYOCD, RPL23A, CCSER1, PLIN5, MT-CO1, CDH2, SCD, MAMDC2, HOMER1, RPLP2, XKR4, TSC22D3, VSIG4, MFGE8, ANO6, PHACTR1, CXCL8, TMEM108, IGF1, SARAF, STARD13, CACNB2, PLAUR, APBB1IP, RPL37, MGLL, GPR183, LAMA2, GPAM, TLL1, FBLN2, UGP2, ABI3BP, MYH10, ABLIM1, FRMD4B, RPL13A, G0S2, CD2, TFPI, ADRA1A, PIEZO2, LTBP2, GZMB, AOAH, ZDHHC14, FOXP1, KLHL29, KCNJ8, PCOLCE, SYNE2, ABCA1, SAMD4A, SYNE1, ARHGAP20, RPS19, DCC, CCDC85A, VWF, SLC9A9, RAD51B, IQGAP2, PCOLCE2, FRMD4A, LAPTM5, PLA2G5, RPS4X, MAP1B, SSR4, ITGA4, MT-CO3, MYRIP, RHOJ, IL18R1, ZEB2, AGPAT2, RPS16, CD200, CACNA2D3, LEPR, AQP1, PRKD1, SYK, RHOH, SLCO2B1, COBLL1, SMAP2, ACSM3, GYG2, CCN2, GHR, SPHKAP, THBS1, NRG3, RNF152, OBSCN, MT-ND1, TPT1, CLDN1, LTBP4, HLA-E, LUM, RPS9, PRKN, PLA2G2A, RCAN2, TENT5A, TMSB10, ITLN1, RACK1, IL10RA, SLC22A23, RPS27A, CHL1, RORA, VKORC1L1, PLXNA4, PALLD, ALDH1A3, FHOD3, AREG, MRC1, SGCG, SIK2, MS4A4E, DPY19L2, MYLK3, RPS27, CCL5, SHISA9, CD74, PGM5, CD163, RGS13, OGA, EML4, COXFA4L2, S100B, FLT1, LGR4, RYR2, IL1RAPL2, SRGN, PARP8, GPX3, NR4A3, GRIK2, CTNNA3, ALDH1L1, ITPR2, RIPOR2, BACE2, DOCK8, DCN, CCDC80, ADGRL4, CALCRL, DPYD, PID1, RPL14, DES, IKZF1, ADH1B, RALGPS2, NACA, TPSD1, SPON1, LOC102723407, MYL9, CAMK4, PIP5K1B, PPM1H, RPL8, TGFBI, PPM1K, CDH19, MT2A, RPS29, DST, LMNA, RPSA, LGI4, PTEN, ITGA6, RBMS3, ZNF117, ARHGAP10, WWC1, HPGDS, FKBP5, RPS28, TRHDE, ADAMTS9, ACSS2, CEMIP2, PCSK5, PRG4, RNF150, RPL19, MAGI1, RPS8, ATG7, WARS1, MYO5A, TIMP1, CST7, ARHGDIB, RNF149, SEMA6A, LTBP1, CRY1, ELK3, FHIT, ERRFI1, PDGFD, RPL3, ADAMTSL1, MMP19, EPB41L4A, FBLN1, DMD, SMAD6, TNXB, ME1, AKAP12, MMRN1, LPIN1, SMOC2, CYBA, CD52, MCTP2, CFH, LRRC2, HCST, FLT4, PNPLA2, BICDL1, MEIS2, SH3BGRL3, REL, RALGAPA2, PARD3B, EGFL7, LPL, STXBP5, PLIN1, MFAP5, ALDH1A1, KIF21A, SULF1, MUC16, RASSF8, RPS15A, ID1, SGCD, COL3A1, SVEP1, GABRE, PIM2, DGAT2, IL1R1, TBXAS1, EXOC6B, NFKB1, INPP4B, PTN, LPAR1, TMSB4X, SQSTM1, SLC20A1, RAPGEF1, PARD3, TNFAIP3, TSPAN5, EFNA5, PACRG, TNIK, HMCN1, PPP1R12A, CDC42SE2, AOPEP, THSD4, NNMT, PKHD1L1, TNNT3, OAZ1, IER3, C1QB, RPL28, ROCK2, PTPRM, HSPG2, DUSP1, PDE8B, A2M, HLA-DQA1, XPR1, CLMN, RPL18A, LPP, CATSPERB, PXDNL, RPL26, PITPNC1, VCAN, ASAP1, BMP5, PDGFC, F13A1, CLIC5, CFD, LIPE, NOTCH3, IL32, GATA2, RASGRF2, PTGER3, RPS26, PDE1A, ABCA8, HINT1, TMEM135, FMO2, SLC4A4, SKAP1, ASPH, SAA1, KALRN, CHST11, HYCC1, MT-CO2, RAMP2, MAN1A1, HAS1, SEMA4A, RBM47, AKR1C2, RPS3, IL7R, RPS23, ERG, C1S, STEAP4, EPAS1, MTSS1, RPL5, RAB27B, NABP1, ABLIM3, JUNB, PPARG, TENM2, HLA-C, SIGLEC1, ACTA2, RNASE1, EHBP1, CTSW, MAST4, GFPT2, LSAMP, IRF4, WWTR1, FABP4, ARHGAP18, RRAS2, NCAM2, SLC24A3, ANKRD44, ITGA1, RAC2, ATP2B1, COL15A1, MEST, KRT18, COL5A2, MLIP, MITF, CD163L1, KIAA1217, CD55, IL1RAPL1, CYSTM1, ZFPM2, IL1B, MAPK10, CASQ2, PLEKHG1, NCAM1, ARAP2, STON2, CNKSR3, CD7, STX3, PDE7A, S100A4, HACD2, CCL21, INHBA, TECRL, RIPOR3, CRIP1, ANGPTL4, SORBS2, CRLS1, GPRC5A, CD83, ROR1, GZMA, MYBPC3, CD9, ANKRD1, MYOM2, EEF1B2, STAB1, TRPS1, HK2, MME, TMTC1, BMP2K, PALMD, PLAC9, MS4A2, AP2A2, RPS18, RBPJ, MT-ND5, DOCK11, ST6GAL1, GNLY, ADGRF5, MT-CYB, CST3, PCSK2, C1QA, PABPC1, RPS2, HECW2, MYOZ2, CD37, GALNT17, NOSTRIN, MYH7, SOX5, GPD1, ID3, EEF2, SETBP1, TSHZ2, CD247, PTMA, EEF1G, MFAP4, PTPRE, PDLIM5, ITGA9, CHRM2, NKAIN3, IGFBP3, PRKAR2B, IGFBP6, MYOM1, H3-3A, ABCA10, CYRIB, THEMIS, S100A8, SIPA1L1, ADIPOR2, ARID5B, RPS14, VIM, ALPK2, LGMN, TRDN, EEF1D, PLEKHA5, PCDH7, GPC6, EPB41L3, SMYD3, ARHGAP15, SEMA3B, TTN, LAMB1, TMEM131L, SEMA3C, AQP7, NR4A2, PLP1, RAPGEF5, SEC14L1, TMEM176B, IFITM2, NRAP, ARL15, KCNMB4, HSPB7, NHSL1, ADIRF, ZFHX3, COL6A1, HIBCH, MS4A4A, SGPP2, MT-ND4L, TNNT2, TCF21, MERTK, RPLP1, PRKCB, KCNIP2, BMX, CDH13, RHEX, TPM2, LAMC1, SLC16A7, CD8A, PRKX, CACNA1C, RPL30, ANK3, SOX6, RPS10, HPGD, GRAP2, ELL2, MYH6, CORO1A, ASTN2, CMYA5, PLN, GBE1, FCER1G, RGCC, TYROBP, MMP2, RPL35, PAM, APOD, CTIF, KIT, NRG1, RPL29, NLGN1, RBM20, DUSP2, RNF130, PFKFB3, ANO2, ADGRB3, S100A9, RPL6, COX4I2, RPL18, RBPMS, F8, SOD2, FASN, ACACB, RGL1, EGR1, CPE, ADAMTS12, FAU, KIAA1549, MYH11, FABP5, FBLN5, VWA8, MYCBP2, COL8A1, FLNA, SERPINE2, SLIT3, TPO, RPL36, CREM, MCF2L, ST6GALNAC5, SORBS1, ICAM2, NXN, MZB1, TBC1D14, RPS24, FOS, PRF1, GJA4, CDK15, FER, TNS3, PPARGC1A, HERPUD1, RPL31, RPL41, PLIN4, PDZRN3, SYTL3, MCAM, DOCK2, CLDN5, ELOVL5, HLA-B, ITM2A, GULP1, PDE7B, C1QC, SLFN12L, SLC1A3, PRKAA2, ABCA9, KLHL31, TFF3, EPS8, ISYNA1, CTTNBP2, NHERF2, FOXP2, CGNL1, AKAP6, ZNF536, EEF1A1, ITGB8, TLN2, GPM6B, PLCB1, RPL9, RAB31, RELN, BST2, ACSL1, ELN, PCDH15, ABCC9, ANK2, SORCS1, NEBL, COL6A3, NRXN1, SELENOP, ADAM12, LYZ, SLC16A12, CRYAB, SVIL, MS4A1, DLG2, CADPS2, EBF1, BNC2, FRMD3, TAGLN, PHLDB2, MPP7, GUCY1A2, CLDN11, PRICKLE2, SPARCL1, THBS4, FN1, COBL, SEL1L3, EGFR, CAMK2D, FMN1, FTH1
Column: mmc1.xlsx-ST_10-Unnamed_0
Caption: Multimedia component 1

Genes (17): SLA, MAP2K1, WAC, PTPRC, FKBP5, AKAP13, LIMS1, INSR, PTEN, PIAS1, MAP3K2, SP3, MAP3K8, IRS2, FGD4, PIK3R1, PELI1
Column: mmc1.xlsx-ST_10-Unnamed_1
Caption: Multimedia component 1

Paper: PMC10770621 (part 10 of 11)
